Paper: PMC2435416
Gene lists read by software from the paper's tables and supplementary files (Rummagene). Names were converted to human gene symbols, whatever the organism studied; row order is not kept.

Column: art0056-2549.nxml--Gene; art0056-2549.nxml--SNP
Caption: SEPS +5227 was performed using TaqMan assays designed by Applied Biosystems (Foster City, CA) (**Table 1**)  Details of individual single-nucleotide polymorphisms (SNPs)IL1αIL1βIL1RNIL10IL6PTPN22SEPS
Genes (5): IL6, IL10, IL1A, PTPN22, IL1RN
